Gene lists read by software from the paper's tables and supplementary files (Rummagene). Names were converted to human gene symbols, whatever the organism studied; row order is not kept.

Genes (448): ABCB4 ABCC4 ABCG2 ABHD2 ABT1 ACACB ADARB1 ADCY1 ADCYAP1 ADGRE1 AHI1 AKT3 ALDH1B1 ALPL ANK1 ANOS1 ANP32B APBA2 APBB2 APOD APOE APOL3 AQP3 ASF1A ATF2 ATG7 ATM ATP9A B3GAT1 BACH2 BATF BCAT1 BCL11A BCL11B BCL2 BIRC5 BLK BLNK BLVRB BORA BST1 BST2 BTG3 CALB2 CAMLG CASP8 CAT CCL1 CCL13 CCL17 CCL22 CCL4 CCL7 CCR2 CCR3 CCR9 CD101 CD160 CD163 CD19 CD1A CD1B CD1C CD1E CD2 CD209 CD28 CD38 CD3D CD3E CD3G CD6 CD70 CD72 CD84 CD8A CD93 CD96 CDC14A CDC25C CDC5L CDC7 CDK5R1 CDKN2AIP CEACAM3 CEACAM8 CENPF CEP68 CH25H CHGB CHI3L1 CHI3L2 CHIT1 CLC CLEC10A CLEC5A CMA1 COCH COL8A2 COLEC12 CPA3 CPPED1 CR2 CREBZF CRISPLD2 CSF1R CSF2 CSF3R CTLA4 CTNS CTSG CTSK CTSW CXCL13 CXCL5 CXCR1 CXCR2 CXCR5 CXCR6 CYBB CYLD CYP4F3 CYSLTR2 DCSTAMP DDX17 DDX50 DGKI DHFR DNAJB1 DNASE2B DOCK9 DOK5 DPP4 DTNB DUSP2 DUSP4 DUSP5 DYSF EBI3 EGFL6 ELANE ELAPOR1 EMP1 EVI5 EZR F13A1 FABP4 FAM111A FCAR FCGR3B FCRL2 FDX1 FEZ1 FGF18 FLI1 FLT3LG FN1 FOXJ1 FOXP3 FPR1 FPR2 FRYL FUT5 FYB1 FZD2 FZR1 G0S2 GADD45A GALC GATA2 GATA3 GDPD5 GLDC GM2A GNAS GNG7 GNLY GOLGA8A GPC4 GSTA4 GSTT1 GTF3C1 GUCA1A GZMA GZMB GZMH GZMM H1-2 H4C11 HAUS3 HBEGF HDC HELLS HES1 HEY1 HLA-DOB HNRNPH1 HPGD HPGDS HPSE HRH4 HS3ST2 HSD11B1 ICA1 ICOS IDO1 IFNG IFT38 IGFBP5 IL12RB2 IL17A IL17RA IL21R IL22 IL26 IL3RA IL5RA ITM2A KANK2 KAT6A KBTBD11 KCNH2 KCNJ15 KCNK5 KIR2DL3 KIR2DS2 KIR2DS4 KIR2DS5 KIR3DL1 KIR3DL3 KIR3DS1 KIT KLF12 KLF9 KLRB1 KLRD1 KLRF1 KMT2A LAIR2 LAMP3 LCK LDB3 LDLRAD4 LEPROTL1 LILRB2 LIMA1 LIME1 LMAN2L LPCAT4 LRBA LRP8 LRRN3 LTA LTK MADD MAF MAGEH1 MAOB MAP3K1 MAPRE3 MARCO MB MCM3AP ME1 MEF2C MEFV MGAM MICAL2 MICAL3 MLPH MME MMP12 MPO MPPED1 MRC2 MRTFB MS4A1 MS4A2 MS4A4A MS4A6A MSR1 MUC3B MYO15B MYO6 MYO7A NAP1L4 NCALD NCOR2 NCR1 NEFL NEIL3 NFATC3 NFATC4 NKG7 NMT2 NPR1 NR0B1 NUDT9 NUP107 OAS3 OSBPL10 PASK PCM1 PCNX1 PCOLCE2 PDCD1 PDLIM4 PDXK PF4 PHC3 PHEX PHF10 PLA2G6 PMCH PMEPA1 PNOC POMT1 PPARG PPFIBP2 PPM1H PPP1R2 PPP2R5C PREP PRF1 PRG2 PRKCQ PRR5 PRX PSMD4 PTGDR2 PTGDS PTGIS PTGS1 PTPN13 PVALB QRSL1 RAI14 RAP1GAP RBM3 RCOR3 REPS1 RNASE2 RORA RORC RPA1 RRAD RRP12 RUNX3 S100A12 S1PR5 SCARB2 SCG2 SCG5 SCN3A SEC24C SF1 SGCB SGMS1 SH2D1A SH3TC1 SIAH1 SIGIRR SIGLEC5 SIGLEC6 SIK1 SIRPG SKAP1 SLC15A2 SLC16A7 SLC18A2 SLC22A4 SLC24A3 SLC25A12 SLC25A37 SLC30A5 SLC39A14 SLC7A10 SLC7A6 SLC7A8 SMAD1 SMAD2 SMPD3 SNRPD1 SPDYE2 SPIB SRSF10 SRSF7 ST8SIA1 STK39 STX16 SULT1C2 SYNGR3 SYNJ1 SYT17 TACSTD2 TAL1 TBC1D5 TBCC TBCD TBXA2R TCL1A TCTN2 TECPR2 TGIF1 THADA THBS1 THBS4 THUMPD1 TIMM8A TINAGL1 TIPARP TKTL1 TLE5 TMC6 TMEM259 TNFRSF10C TNFRSF17 TOX TPSAB1 TPSB2 TRA TRAF3IP3 TRAPPC9 TRAT1 TRMO TRPV6 TSC22D3 TSHR TTC38 TXK UBE2L3 USP9Y VAMP2 VASH1 VWA5A WDHD1 XCL1 YME1L1 ZBTB16 ZBTB32 ZFP36L2 ZNF205 ZNF22 ZNF528 ZNF609 ZNF747 ZNF764 ZNF91
Column: DataSheet_2.xlsx-S2-Unnamed_2
Caption: Click here for additional data file

Genes (21): ADAR ADARB1 CLP1 CPSF1 CPSF2 CPSF3 CPSF4 CSTF1 CSTF2 CSTF3 METTL14 METTL3 NUDT21 PABPN1 PCF11 RBM15 TRMT6 TRMT61A VIRMA WTAP ZC3H13
Column: DataSheet_2.xlsx-S3-Unnamed_2
Caption: Click here for additional data file

Genes (24): ADAR ADARB1 CFI CLP1 CPSF2 CPSF3 CPSF4 CSTF1 CSTF2 CSTF3 METTL14 METTL3 NUDT21 PABPN1 PCF11 RBM15 RBM15B TRMT10C TRMT6 TRMT61A TRMT61B VIRMA WTAP ZC3H13
Column: DataSheet_2.xlsx-S3-Unnamed_3
Caption: Click here for additional data file

Genes (25): ADAR ADARB1 CFI CLP1 CPSF1 CPSF2 CPSF3 CPSF4 CSTF1 CSTF2 CSTF3 METTL14 METTL3 NUDT21 PABPN1 PCF11 RBM15 RBM15B TRMT10C TRMT6 TRMT61A TRMT61B VIRMA WTAP ZC3H13
Column: DataSheet_2.xlsx-S4-Unnamed_3
Caption: Click here for additional data file

Genes (26): ADAR ADARB1 ADARB2 CFI CLP1 CPSF1 CPSF2 CPSF3 CPSF4 CSTF1 CSTF2 CSTF3 METTL14 METTL3 NUDT21 PABPN1 PCF11 RBM15 RBM15B TRMT10C TRMT6 TRMT61A TRMT61B VIRMA WTAP ZC3H13
Column: DataSheet_2.xlsx-S5-Unnamed_3; DataSheet_2.xlsx-S7-Unnamed_3
Caption: Click here for additional data file

Genes (24): ADAR ADARB1 CFI CLP1 CPSF1 CPSF2 CPSF3 CPSF4 CSTF1 CSTF2 CSTF3 METTL14 METTL3 NUDT21 PABPN1 PCF11 RBM15 RBM15B TRMT10C TRMT6 TRMT61A TRMT61B VIRMA WTAP
Column: DataSheet_2.xlsx-S6-Unnamed_3
Caption: Click here for additional data file

Genes (1102): A2M AARSD1 ABI3 ACIN1 ACP1 ACTL6A ACTN1 ACVR2A ACVRL1 ADAM10 ADAM17 ADCK1 ADCK5 ADIPOR2 ADISSP ADNP ADSS2 AIF1 AKAP11 AKAP13 AKAP8 AKT1 ALDH1L2 ALG13 ALKBH1 AMD1 ANAPC11 ANAPC4 ANGEL2 ANGPTL2 ANKFY1 ANKRA2 ANKS3 ANLN ANXA5 AP1G2 AP1S1 AP1S2 AP2S1 APEH APEX1 APH1A API5 APIP APPBP2 ARFGAP1 ARHGEF10L ARHGEF11 ARID2 ARIH2 ARL6 ARMC1 ARMC10 ARMC6 ARPC1A ARPC5L ARSB ASCC3 ASF1A ASF1B ASL ASPM ATAD2 ATAD3A ATF1 ATF7IP2 ATG3 ATG7 ATP13A1 ATP5MF ATP5PB ATP8B1 ATP8B4 ATXN1 ATXN2 AURKA AURKB AXL B3GALT6 BAZ1A BAZ2B BBS1 BBS10 BBS2 BCAS2 BCKDHB BCL10 BCL2L12 BCLAF1 BCOR BIN1 BIRC5 BIRC6 BLM BMP2K BOP1 BRCA1 BRD1 BRF1 BRI3BP BRPF1 BTBD1 BUB1 BUB1B BZW1 C14orf93 C1R C1orf162 C1orf35 C21orf58 C5orf24 C5orf34 C6orf120 C8orf33 CACNA1H CAPZA1 CASD1 CASP8 CATSPERE CAVIN1 CAVIN3 CBFB CBR4 CBX2 CCAR1 CCDC121 CCDC14 CCDC191 CCDC34 CCL2 CCNA2 CCNB1 CCNB2 CCNC CCND2 CCNDBP1 CCNE1 CCNE2 CCNF CCNG1 CCNT2 CCPG1 CD14 CD164 CD1D CD248 CD86 CD93 CDAN1 CDC20 CDC25A CDC25C CDC42 CDC42BPB CDC42SE2 CDC5L CDC6 CDC7 CDCA2 CDCA3 CDCA4 CDCA5 CDCA7 CDCA8 CDK10 CDK5RAP3 CDKN3 CDRT4 CDT1 CENPA CENPE CENPF CENPI CENPK CENPL CENPM CENPN CENPQ CEP250 CEP290 CEP55 CETN3 CFH CHAC2 CHAF1A CHAF1B CHD7 CHD8 CHD9 CHEK1 CIAPIN1 CINP CIP2A CKAP2L CKS1B CKS2 CLASP1 CLASP2 CLCN6 CLCN7 CLEC10A CLIC4 CLINT1 CLIP3 CLK1 CLTC CNBP CNN3 CNOT1 CNOT10 CNOT8 COL15A1 COL18A1 COL1A1 COL4A1 COL5A2 COL6A1 COMMD10 COMMD5 COMMD8 COPB2 COPS2 COPS4 COPS5 CORO1C COX7A1 CPNE8 CPVL CRLS1 CRYAB CSE1L CSF1R CSNK1A1 CSNK1G3 CSPP1 CTHRC1 CTNND1 CTPS2 CTR9 CTSK CYB5R4 CYBB CYRIB DAG1 DAGLB DBR1 DCAKD DCPH1 DCTN4 DCTN6 DDB1 DDX1 DDX21 DDX47 DEAF1 DEGS1 DELE1 DENND1A DENR DEPDC1 DEPDC1B DERL1 DGAT1 DHX30 DIAPH3 DMAP1 DMTF1 DMWD DNAAF9 DNAJA4 DNAJB14 DNAJB9 DNAJC9 DNMT1 DOCK1 DOCK2 DOHH DONSON DPH3 DPM1 DPYD DPYSL2 DR1 DSN1 DTL DTWD1 DUS4L DUSP1 DUSP11 DUSP14 DYNC2I2 E2F2 E4F1 EBNA1BP2 EBP ECD ECHDC1 ECT2 EDC4 EFTUD2 EIF1AX EIF2AK4 EIF4A2 EIF4B EIF4G2 ELF1 ELK1 ELL2 ELOC ELP4 EMD EMILIN1 EMP3 ENTPD1 EP400 EPC1 ERGIC2 ESCO1 ESPL1 EVI2B EXO1 EXOC4 EXOC7 EXOSC3 EZH2 F3 FAAP100 FAIM FAM43A FAM76A FAM76B FAM91A1 FANCB FANCD2 FANCG FARSA FASTKD4 FBXL17 FBXL6 FBXO3 FBXO30 FBXO5 FBXO8 FCER1G FCGR2A FCHSD1 FDPS FEN1 FEZ2 FGL2 FILIP1L FIRRM FKBP3 FKBP5 FLAD1 FLNA FNBP4 FOXM1 FRYL G3BP1 GAK GALK1 GATAD1 GATD1 GCC2 GDI1 GFM2 GFOD2 GGH GIMAP1 GIMAP4 GIMAP7 GIMAP8 GINS2 GINS4 GLIPR1 GLMN GLRX5 GLT8D2 GNA11 GNG11 GNG12 GNL2 GNL3 GOLM2 GON7 GOT2 GPBAR1 GPBP1 GPKOW GPS1 GRB2 GRIPAP1 GSK3B GTF2I GTF3C2 GYPC H1-10 HAT1 HCN3 HCST HDGF HEATR5B HECTD1 HEG1 HGS HIF1A HIKESHI HMGN3 HMGN4 HMMR HOXB3 HROB HSD17B4 HYCC2 IER3IP1 IFITM2 IGSF6 IKZF2 IKZF5 IL6 ILRUN INPPL1 INTS1 INTS11 INTS8 ITGA5 ITM2A ITPR1 ITSN1 JAK1 JAZF1 KATNA1 KDELR2 KHDC4 KHDRBS1 KIF11 KIF15 KIF18A KIF20A KIF23 KIF2C KIF4A KIFC1 KLHL12 KLHL3 KLHL5 KNL1 KNTC1 KPNA2 KRIT1 KRR1 L2HGDH LAMA4 LAMP2 LARP7 LARS2 LAS1L LAYN LBR LCOR LEMD3 LGALS1 LIG3 LIN9 LMAN1 LMBRD1 LMNB1 LMNB2 LNX1 LNX2 LPIN3 LPP LRIG1 LRIG2 LRRC14 LRRC32 LRRC40 LRRC45 LSM2 LSM4 LSM5 LSM6 LUC7L LUM LY96 LYL1 LYN LYPLA1 LYRM2 MAD2L1 MAD2L1BP MAD2L2 MAML3 MAN2C1 MANEA MAP1A MAP4K3 MAPK6 MAPK8IP3 MAPKAP1 MASTL MAT2B MBD3 MBD6 MCAM MCM10 MCM2 MCM4 MCM5 MCM6 MCM7 MCTS1 MCUB MDH2 MDM4 ME1 MED19 MED8 MELK MEOX1 METAP1 MKI67 MKLN1 MLF1 MLLT10 MMD MNDA MNS1 MOAP1 MORC3 MORC4 MORF4L1 MORF4L2 MORN2 MPHOSPH9 MPP1 MPZL1 MRPL11 MRPL13 MRPL15 MRPL19 MRPL3 MRPL36 MRPL37 MRPL42 MRPL47 MRPS17 MRPS23 MRPS26 MRPS28 MRPS31 MS4A6A MSC MSH2 MSH5 MSH6 MSN MT2A MTA1 MTBP MTF2 MTFR1 MTHFD2 MTMR10 MTNAP1 MTX2 MTX3 MXRA7 MYADM MYLIP MYO5A MYO9A NAP1L4 NARF NBN NCAPD2 NCAPD3 NCAPG NCBP1 NCBP2 NCKAP1 NCOA5 NCOA7 NDC80 NDST2 NDUFAB1 NEDD1 NEK2 NFE2L2 NFXL1 NGDN NGLY1 NGRN NISCH NKAP NKTR NLRP3 NPC1 NRM NSDHL NSUN5 NSUN6 NT5DC2 NT5DC3 NUDCD1 NUDCD2 NUDT1 NUF2 NUMA1 NUP107 NUP155 NUP205 NUP85 NUSAP1 NXT1 NXT2 OGA OGT OIP5 OLFML3 OSMR OTUD6B OXR1 PA2G4 PACS2 PAFAH1B2 PAIP2 PALLD PAN3 PAQR4 PARP16 PARP2 PARVG PAXIP1 PAXX PCBD2 PCCA PCDH7 PCLAF PCMTD1 PCNA PCNP PDCD6IP PDE4B PDE4D PDGFC PDHX PDIA6 PDSS1 PEA15 PECAM1 PELP1 PFN4 PGAP1 PGK1 PGM2 PGM5 PHF19 PHKB PHKG2 PIAS4 PIGX PIK3CD PILRB PIMREG PIP5K1C PJA2 PLA2G4B PLA2G5 PLEKHA3 PLEKHA4 PLEKHA6 PLEKHA7 PLEKHH1 PLEKHO1 PLK1 PLK4 PLOD1 PLXNA3 PMP22 PNN PNRC2 POGK POLA2 POLD1 POLE POLE2 POLQ POLR3F POLRMT POMGNT1 POMT2 POP1 POP7 PPFIBP2 PPM1A PPM1D PPM1G PPP1R16A PPP1R3E PPP2CB PPP4R3B PPWD1 PRC1 PRDM4 PRDX3 PRDX4 PREB PRIM1 PRKDC PRKRIP1 PRP4K PRPF19 PRPF38A PRR11 PRRX1 PSAT1 PSMA1 PSMB3 PSMC3 PSMD10 PSMD11 PTBP1 PTCD1 PTDSS1 PTDSS2 PTGES3 PTGR3 PTK2 PTTG1 PUM2 PUS1 PUS7 PYGO2 R3HDM1 RAB27A RAB2B RAB33B RAB3GAP1 RAB3IL1 RAB4A RAB5C RAB5IF RAB9B RABL3 RACGAP1 RAD51AP1 RAD54B RAD54L RAMP1 RAPGEFL1 RARB RB1 RBL2 RBM12B RBM14 RBM23 RBM25 RBM28 RBM33 RBM34 RBM7 RCBTB2 RCN2 RCOR3 RDH14 RECQL4 REEP1 REEP3 REV1 REXO1 REXO4 RFC2 RFC4 RFC5 RFX1 RGL1 RGL2 RGS1 RGS2 RHBDD2 RHEB RHOT2 RIDA RIPK2 RMI1 RNASEH2A RND3 RNF123 RNF31 RNF38 RNF6 RNPC3 ROR2 RP9 RPA3 RPL17 RPP21 RPS12 RPUSD1 RRAS RRBP1 RRM2 RRS1 RSAD2 RSBN1 RSRC1 RTL10 RUFY1 RUFY2 RWDD1 RWDD3 RYK SAAL1 SACK1D SAFB SAFB2 SCAMP3 SCOC SCRIB SEC11C SEC22A SEC23B SEC23IP SELENOM SENP5 SENP7 SERBP1 SETDB2 SF3A3 SF3B1 SFMBT2 SFT2D1 SGCB SGO1 SGO2 SH2B1 SH3GLB1 SHPRH SIN3B SKIC8 SKP2 SLC11A2 SLC22A5 SLC24A1 SLC25A11 SLC25A19 SLC25A3 SLC25A36 SLC25A44 SLC2A3 SLC31A1 SLC31A2 SLC33A1 SLC35H1 SLC5A6 SLC7A7 SLFN11 SLTM SMARCA4 SMARCAL1 SMARCC1 SMC2 SMC4 SMG1 SMG5 SMYD5 SNAPC4 SNRK SNRPA SNRPB SNRPG SNX1 SNX12 SNX14 SNX7 SOCS3 SOCS5 SOD2 SORL1 SP3 SPAG5 SPAST SPC25 SPIN3 SPON2 SPRY1 SPTLC1 SPTLC2 SQLE SRM SRRM2 SSRP1 ST3GAL6 STAB1 STAM2 STAT4 STEEP1 STIL STING1 STK11IP STK25 STK36 STMN1 STOM STRN3 STX11 STX7 STXBP1 STXBP3 SUPT16H SURF4 SUV39H1 SVIL SYMPK SYNJ2BP SYPL1 SYTL2 TACC3 TAF1B TAF1C TAF2 TAF9 TARS1 TASP1 TBC1D2B TBX3 TBXAS1 TCF12 TCF20 TCF4 TCP1 TDP1 TEAD4 TEDC1 TEDC2 TELO2 TENT2 TFAP4 TFB2M TFG TGFB3 TGFBR2 THOP1 THUMPD2 TIGAR TIGD5 TIMELESS TIMM10 TIMP2 TK1 TM2D3 TMEM106C TMEM14A TMEM158 TMPO TMTC3 TMTC4 TNC TNFAIP6 TNFSF13B TNPO2 TNPO3 TNRC6B TOMM20 TOP2A TOP2B TOPBP1 TPM3 TPRKB TPX2 TRAF2 TRAIP TRAK1 TRAPPC3 TRIM41 TRIP13 TRMT1 TROAP TRRAP TRUB1 TSC2 TSEN54 TSNAX TSPAN14 TSPAN4 TTC14 TTC31 TTC5 TTC7A TTC8 TTF2 TTK TTLL3 TUBA1A TUBA1B TUBA1C TUBB6 TUBGCP6 TUSC2 TWF1 TXNL1 TXNL4A TYK2 UBAP2L UBC UBE2C UBE2G2 UBE2M UBE2T UBE2V2 UBE2W UBQLN1 UBQLN4 UCK2 UEVLD UPF1 UPF3B UQCRC2 USP1 USP34 USP39 USP47 UTP6 VAMP3 VASN VENTX VIM VKORC1L1 VPS39 VPS54 VRK1 VSIG4 WDHD1 WDR25 WDR27 WDR36 WDR6 WDR62 WDR74 XKRX XPC XPNPEP3 XRCC3 YARS1 YIF1B YIPF4 YJU2B YTHDF2 YWHAQ YY1 YY1AP1 ZBED5 ZBTB11 ZBTB40 ZBTB48 ZC3H3 ZC3HC1 ZCRB1 ZDHHC5 ZFAND6 ZFP1 ZMYM2 ZNF10 ZNF121 ZNF142 ZNF195 ZNF20 ZNF207 ZNF212 ZNF219 ZNF250 ZNF282 ZNF324 ZNF33A ZNF33B ZNF397 ZNF398 ZNF512 ZNF513 ZNF514 ZNF521 ZNF526 ZNF561 ZNF564 ZNF609 ZNF629 ZNF653 ZNF654 ZNF692 ZNF695 ZNF696 ZNF7 ZNF700 ZNF786 ZNF800 ZNF875 ZRANB2 ZSCAN16 ZWINT ZXDB
Column: DataSheet_2.xlsx-S8-Unnamed_3
Caption: Click here for additional data file

Genes (10): FAM43A GALK1 IER3IP1 LARP7 MAP1A NSUN5 PRPF19 RPP21 TNFSF13B ZSCAN16
Column: DataSheet_2.xlsx-S9-Unnamed_2
Caption: Click here for additional data file

Paper: PMC8427805
